Paper: PMC9074075
Source: Rummagene, which extracts columns of genes from supplementary tables. Genes are given as human symbols even where the study used another organism, and not in the table's order.

Column: v1.xml-Table_3-Symbol
Genes (6): ACHE, BCHE, GSTM1, GSTP1, GSTT1, PON1
